Paper: PMC12463592
Source: Rummagene, which extracts columns of genes from supplementary tables. Genes are given as human symbols even where the study used another organism, and not in the table's order.

Column: Table1.xlsx-Table_S2-Table_S2_List_of_gene_signatures
Genes (11): ASCL2 AXIN2 CD44 CDX2 CLDN2 EPHB2 LGR5 OLFM4 RNF43 TEAD2 TGFBI

Column: Table1.xlsx-Table_S2-Unnamed_1
Genes (18): AHR ANXA1 ANXA10 AQP5 FSCN1 GSDMB GSDMD IL18 MDK MSLN MUC17 MUC5AC PDX1 REG4 RELB S100P TACSTD2 TFF2

Column: Table1.xlsx-Table_S2-Unnamed_2
Genes (57): ABHD4 ADAM9 AHNAK AK1 AKR1B10 ANXA1 ANXA3 AQP5 BMP8B BOK CAVIN3 CD55 CLIC3 CRIP2 CXCL16 DAPK1 DCXR ECM1 ELF3 EPS8L1 FOSL1 GJB3 GSN HES1 HES4 HSPB1 HYAL1 IL1RN ITGB4 KIFC3 LMNA MDK MSLN P2RY2 PDLIM7 PDZK1IP1 PHLDA2 PHLDA3 PLAUR PLCD3 PRSS22 PSCA RAB15 RHOD S100A11 S100A14 S100A16 S100A4 SERPINB5 SLC45A3 TACSTD2 TIMP2 TTC9 VAMP5 VNN1 VSIG1 WWC2

Column: Table1.xlsx-Table_S2-Unnamed_3
Genes (40): ABI3BP ANKRD31 APCDD1 ASCL2 ATOH8 AXIN2 CD44 CEMIP CLDN2 DAB2 DPEP1 DUOX2 EPHB3 FOXQ1 GDF15 GRAMD1A GRIN2B GRM8 ITGA9 KCND2 KLF7 LGR5 LGR6 MMP7 MSX2 NKD1 OPCML PLEKHA4 PMEPA1 RNF183 RNF43 SDC3 SHISA6 SLC4A8 SLC6A6 SOD3 TGFBI TMEM132C VWA2 ZNF503

Column: Table1.xlsx-Table_S2-Unnamed_4
Genes (59): ACHE ACY1 ACY3 AK1 ALDH3B1 ALDOB ANXA10 AQP5 ATOSB CDH3 CIDEC CTSE DUSP4 EPHA2 FIBCD1 FUOM GJB3 GJB5 GPD1 GPRC5A GPRIN1 HTR1D IL1RN KCP KLK10 KRT15 MROH6 MUC17 MUC5AC MYEOV MYRF MYRFL NAT8 NXF3 ONECUT3 PHLDA2 PI3 PLCXD1 PLLP PSCA REG4 RHOD S100P SDR16C5 SERPINB5 SIM2 SLC6A20 SLPI SULT1C2 TACSTD2 TFF1 TFF2 TM4SF4 TM6SF2 TMEM92 TNFRSF12A TNFSF15 TRIM29 VSIG1

Column: Table1.xlsx-Table_S2-Unnamed_5
Genes (50): ABCB1 ABCG2 APOBEC3A AQP7 AQP8 BMP3 C1orf115 CA4 CD177 CDKN2B CEACAM1 CEACAM7 CELA3B CLCA4 CLDN23 EMP1 GUCA2A GUCA2B H1-2 HSD17B2 HSD3B2 LIPC MEP1B MS4A12 MXI1 NAALADL1 PLAAT2 PRAP1 RAB6B RCAN1 RFK SECTM1 SLC17A1 SLC20A1 SLC30A10 SLC51A SLC51B SLC5A11 SLC6A19 SLC6A8 SLC9A3 SMPDL3A SULT1A2 TMEM171 TMEM37 TMIGD1 TRIM31 TRPM6 TRPV3 USP2

Column: Table1.xlsx-Table_S2-Unnamed_6
Genes (20): ADAM8 AMPD3 AREG C1orf116 C6orf141 CLDN7 DAPP1 FGFBP1 LAD1 LAMA3 LAMC2 MAOA MST1R PRSS22 SACK1A SDR16C5 SEMA4B SH2D3A TGFA TMEM45B

Column: Table1.xlsx-Table_S2-Unnamed_7
Genes (7): BAG3 HSP90AA1 HSPA1A HSPA6 HSPB1 HSPD1 HSPH1

Column: Table1.xlsx-Table_S3-Table_S3_List_of_gene_signatures_related_to_cell_motility
Genes (101): ABL1 ADGRA2 ADTRP AKT1 AMOT ANLN APOA1 ARHGAP5 ARSB CCBE1 CDH13 CDH5 CLEC14A CLN3 CORO1A CORO1B CRIPTO CXCL13 CYP1B1 DAAM2 DPP4 EDN2 EFNB2 EGR3 EMP2 EPHB4 FAP FAT2 FERMT1 FGF2 FSTL1 GIPC1 GPLD1 GPX1 GREM1 ID1 IRS2 ITGB1 KANK1 KANK2 KDR KIT KITLG KRT16 KRT2 LGALS8 LOXL2 LPXN LRG1 LTB4R2 MACIR MIA3 MMRN2 MYH9 NANOS1 NOS3 NR4A1 NRP1 PAXIP1 PIK3CA PIK3R3 PKN1 PKN2 PKN3 PLEKHG5 PLXND1 PPARD PRKX PROX1 PRSS3 PTK2B PTP4A3 PTPN11 PXN RAB13 RHOA ROBO1 ROCK1 S100A12 S100A2 S100A9 S100P SCARB1 SCG2 SLIT2 SMAD4 SNAI1 SNAI2 SOX18 SRF STARD13 STAT1 TESK1 TGFBR1 TNFSF12 VEGFA VHL VSTM4 WDPCP WNT5A ZEB2

Column: Table1.xlsx-Table_S3-Unnamed_1
Genes (149): AAMP ABL1 ADAM17 ADAM9 ADGRA2 AGT AKT1 AKT3 ANGPT1 ANGPT4 ANXA1 ANXA3 ARF6 ATOH8 ATP5F1A ATP5F1B BCAR1 BCAS3 BMP4 BMPR2 CALR CAPN7 CCBE1 CD40 CIB1 CLASP1 CLASP2 CRIPTO CTSH DOCK1 DOCK5 EDN1 EGF EMC10 ENPP2 EPB41L4B EPB41L5 ETS1 FGF1 FGF10 FGF16 FGF18 FGF2 FGF7 FGFBP1 FGFR1 FLT4 FOXC2 FOXP1 FUT1 GATA2 GATA3 GFUS GLIPR2 GPI GPLD1 GRN HAS2 HBEGF HDAC6 HDAC7 HDAC9 HIF1A HMGB1 HMOX1 HSPB1 HYAL1 IFNG INSL3 IQSEC1 IRS2 ITGA2 ITGA3 ITGB1BP1 ITGB3 JCAD JUN KDR LGMN MAP2K3 MAP3K3 MAP4K4 MAPK14 MAPRE2 MET MMP9 MTOR NFE2L2 NOS3 NRP1 NRP2 NUS1 P2RX4 PDCD6 PDGFB PDPK1 PFN1 PIK3C2A PIK3CB PIK3CD PIK3CG PLCG1 PLCG2 PLK2 PLPP3 PPM1F PRKCA PRKCE PRKD1 PRKD2 PROX1 PTGS2 PTK2 PTK2B RAB11A RAB25 RAC1 RHOB RHOJ RIN2 ROCK2 RRAS RREB1 RTN4 SASH1 SCARB1 SEMA5A SIRT1 SMOC2 SOX9 SP1 SPARC SRC SRPX2 STAT5A TACR1 TEK TGFB1 TGFB2 TGFBR2 THBS1 TMSB4X VEGFA VEGFC VIL1 WNT5A WNT7A ZC3H12A ZNF580

Column: Table1.xlsx-Table_S3-Unnamed_2
Genes (44): ADAM10 ADIPOR2 AFAP1L2 AKAP7 APP ATP6V0A4 ATP8B1 B4GALT1 BRCA1 CD160 CROCC CRYBG1 CX3CL1 DCBLD2 EFNA5 EPHB4 FLOT2 GAS1 GATA3 GHRL GSTM3 HSPB1 IL2RB IL2RG LYN LYPD3 MAL MDGA1 NCOA6 NTNG1 PCSK9 PKHD1 PLAUR RHCG RTN4RL1 SCUBE1 SHROOM2 SLC22A12 SLC2A4 SLC34A3 SRPX SULF2 THY1 TMEM8B

Column: Table1.xlsx-Table_S3-Unnamed_3
Genes (157): ABL1 ABL2 ALPK2 AMOT AMOTL1 AMOTL2 ANKFN1 ARF6 ARFGEF1 ARHGEF11 BCAS3 BRSK1 BRSK2 CAMSAP3 CCL19 CCL21 CCR7 CDC42 CDH5 CDK5RAP2 CENPA CLASP1 CORO7 CRB1 CRB2 CRK CRKL CRTAM CYP26B1 CYRIB CYTH1 CYTH3 DCTN1 DOCK2 DOCK7 DOCK8 DYNLT1 ENKD1 EPHB1 EZR FAM89B FAT1 FBF1 FBXW11 FERMT1 FEZ1 FGF10 FGF13 FLOT2 FOXF1 FOXJ1 FRMD4A FRMD4B FSCN1 GATA3 GBF1 GJA1 GOLPH3 GPSM1 GPSM2 GSK3B GSN HES1 HES5 HSP90AA1 HSP90AB1 HTT IFT20 IGF1R INSC ITGB1 JAM3 KANK1 KAT5 KIF20B KIF25 KIF26B KRIT1 LAMA1 LLGL1 LLGL2 MAD2L1 MAP1B MAP4 MAPRE1 MARK2 MCPH1 MISP MOS MPP7 MSN MYH9 MYO18A MYO9A NDC80 NDE1 NDEL1 NEK3 NHERF1 NSFL1C NUMA1 OPHN1 PAFAH1B1 PARD3 PARD3B PATJ PAX6 PHLDB2 PKD1 PKHD1 PLEKHG3 PLK1 PRICKLE1 PRKCI PRKCZ PTK2 PTK2B PTK7 RAB10 RAB11FIP2 RACK1 RAP1B RAP2A RHOA RICTOR RIPOR2 ROCK1 ROCK2 RUFY3 SAPCD2 SCRIB SDCCAG8 SH3BP1 SHH SHTN1 SIPA1 SIPA1L3 SLC9A6 SNX27 SPAG5 SPDL1 SPRY1 SPRY2 STK11 SYNE4 TCF15 TCIRG1 TRAF3IP2 TTC8 UBXN2B UST WDPCP WEE1 WNT5A WNT7A WWC1 ZW10

Column: Table1.xlsx-Table_S3-Unnamed_4
Genes (89): ABI1 ABI2 ABI3 ABLIM1 ABLIM2 ABLIM3 ACTR2 ACTR3 AJUBA AKIRIN1 ARFIP2 ARHGEF4 ARHGEF6 ARHGEF7 ARPC2 ARPIN ATP7A AUTS2 AVIL BIN3 BRK1 CAPZB CARMIL1 CARMIL2 CCDC88A CD44 CDC42 CDH13 CLRN1 CORO1B CORO1C CTTN CYFIP1 DMTN DNM2 ENPP2 EPHA2 FER FRMD7 FSCN1 GOLPH3 HRG HSP90AA1 ITGB1 KANK1 KIT MSTN MTOR MTSS2 MYO9B NCK1 NCK2 NCKAP1 NUP85 OCLN P2RY12 PARVB PDPN PIK3CA PIK3R1 PLCE1 PLEKHO1 PLXNB3 PTPRO RAC1 RAC2 RHOD RREB1 S1PR1 SH2B1 SLIT2 SNX1 SNX2 SPATA13 SPEF1 SRC SRGAP2 TWF1 TWF2 VAV2 VAV3 VCL VIL1 WAS WASF1 WASF2 WASF3 WHAMM WNT1

Column: Table1.xlsx-Table_S3-Unnamed_5
Genes (71): ABI2 ABI3 ABLIM1 ABLIM2 ABLIM3 ACTR2 ACTR3 AJUBA AKIRIN1 ARFIP2 ARHGEF4 ARHGEF6 ARHGEF7 ARPC2 ATP7A AUTS2 AVIL BIN3 BRK1 CAPZB CARMIL1 CARMIL2 CCDC88A CDC42 CDH13 CLRN1 CYFIP1 DMTN DNM2 EPHA2 FER FRMD7 FSCN1 GOLPH3 HRG HSP90AA1 ITGB1 KIT MSTN MTOR NCK1 NCK2 NCKAP1 NUP85 OCLN P2RY12 PARVB PIK3CA PIK3R1 PLCE1 PLXNB3 PTPRO RAC1 RAC2 RHOD S1PR1 SH2B1 SLIT2 SPATA13 SPEF1 SRGAP2 TWF1 TWF2 VAV2 VAV3 VCL WAS WASF2 WASF3 WHAMM WNT1

Column: Table1.xlsx-Table_S3-Unnamed_6
Genes (18): ABI1 ARHGEF7 ARPIN CD44 CORO1B CORO1C ENPP2 KANK1 MYO9B PDPN PLEKHO1 RREB1 SNX1 SNX2 SRC VIL1 WASF1 WASF2

Column: Table1.xlsx-Table_S3-Unnamed_7
Genes (44): ABI2 ACTR2 ACTR3 AP1AR ARF1 ARFIP1 ARFIP2 ARPC1A ARPC1B ARPC2 ARPC3 ARPC4 ARPC5 ARPC5L BRK1 CARMIL1 CARMIL2 CARMIL3 CORO1B CTNNA2 CYFIP1 DNAI3 FCHSD2 GMFB GMFG HIP1R IQGAP2 JMY MAGEL2 NCKAP1 PICK1 RNH1 TRIM27 WASF1 WASF2 WASF3 WASHC1 WASHC2A WASHC2C WASHC3 WASHC4 WASHC5 WHAMM WIPF3
